Source: Rummagene, which extracts columns of genes from supplementary tables. Genes are given as human symbols even where the study used another organism, and not in the table's order.

Genes (5): CTNNB1 GAPDH LEF1 TCF7 WNT2B
Column: 12903_2024_Article_5003.nxml-Table_1-Gene

Paper: PMC11583395
